Source: Rummagene, which extracts columns of genes from supplementary tables. Genes are given as human symbols even where the study used another organism, and not in the table's order.

Genes (5): ANKS1B, PAWR, SLC2A2, SMAD4, SWT1
Column: 10549_2023_7078_MOESM5_ESM.xls-Table_S7-Unnamed_8
Caption: Supplementary file 5 (XLS 138 KB)

Genes (5): ATP6V1G1, AVL9, FHL5, GBE1, SMAD4
Column: 10549_2023_7078_MOESM5_ESM.xls-Table_S7-Unnamed_9
Caption: Supplementary file 5 (XLS 138 KB)

Genes (6): CA10, CCDC73, PPM1D, SH3GL3, SMAD4, ZCWPW2
Column: 10549_2023_7078_MOESM5_ESM.xls-Table_S8-Unnamed_8
Caption: Supplementary file 5 (XLS 138 KB)

Genes (6): CCDC73, DCC, SLC25A3, SMYD3, TCF4, ZCWPW2
Column: 10549_2023_7078_MOESM5_ESM.xls-Table_S8-Unnamed_9
Caption: Supplementary file 5 (XLS 138 KB)

Genes (50): ACTN4, ARHGAP5, BCKDHB, CALCOCO2, CARD11, CCDC146, CCM2, CHLSN, CLIC4, CTNNA2, DCBLD1, DDX43, DPP10, DST, DYNC1I1, EPHA7, EPS8L2, ESRRB, FKBP5, GPC5, KLF7, KMT2B, KMT2C, LRRC1, MACROD2, MSRA, MYO10, MYO5A, NFYA, NXPH1, PAPSS2, PROSER3, PTEN, RIMS1, RNF144A, SCAPER, SLC25A22, SMURF1, SPAG1, SPIDR, SRGAP1, SULT1C3, TBC1D22B, TNFRSF21, TRDN, UBE3D, VCL, WWTR1, ZCWPW1, ZNF584
Column: 10549_2023_7078_MOESM5_ESM.xls-Table_S9-Unnamed_8
Caption: Supplementary file 5 (XLS 138 KB)

Genes (47): AP3M1, ARHGAP5, BCKDHB, CARD11, CARS1, CCDC146, CEP57L1, CLIC4, COL5A2, DENND4C, DLL3, EYS, KMT2B, KMT2C, MACROD2, MAG, MDN1, MESD, MKLN1, MLIP, MYO10, NF1, NFYA, NKAIN2, PRIM2, PTEN, PTPRK, RIMS1, RIN2, RNF170, SCAPER, SERP1, SH3BGRL2, SLC22A23, SLCO3A1, SMURF1, SPIDR, SPTLC1, SRGAP1, STRIP2, TNS3, TOGARAM1, UFM1, UIMC1, ZFP14, ZNF132, ZNG1E
Column: 10549_2023_7078_MOESM5_ESM.xls-Table_S9-Unnamed_9
Caption: Supplementary file 5 (XLS 138 KB)

Genes (7): EPS8L2, KMT2B, KMT2C, MYO10, PROSER3, SPAG1, TNFRSF21
Column: 10549_2023_7078_MOESM5_ESM.xls-Table_S9-Unnamed_10
Caption: Supplementary file 5 (XLS 138 KB)

Genes (100): ADGRB3, AHCYL2, AMBRA1, AMFR, ATAD1, ATXN2, BBX, BCR, BTBD2, CAPN11, CAVIN1, CD99L2, CDKAL1, CEP192, CHST2, COASY, COMMD7, CUX1, DLG5, DNAJC1, EID2B, ELAVL4, ELP4, ENPP6, EPHA6, FCGBP, FOXA3, FUBP1, GLMN, GPM6A, GTF2H4, HDAC11, HDAC9, HS6ST2, HUWE1, IL18, KCNIP3, KDELR1, KIF5C, KNDC1, KREMEN1, LGR6, LHFPL1, LIN9, LRRN2, MAML2, MAN1C1, MAP3K1, METTL4, MGA, MID1, MMP15, MOV10L1, MTMR3, MYH9, NEDD9, NETO2, NLGN1, NLGN4X, NUP155, PACS1, PALS1, PCDH9, PIK3CA, PLB1, PNPLA6, PPP1R12A, PPP4R3A, RB1, RBM4B, RELB, RGSL1, RHBDF2, RIN3, SGIP1, SLC1A2, SLC30A7, SNRPN, SNTG2, SORCS1, STAG2, STAT5B, SUN1, TENM2, TGFBR3, TIGIT, TM2D1, TM9SF4, TMEM38B, TMPRSS12, TRAPPC9, TRERF1, UBE2R2, USP2, USP40, VPS16, YEATS2, YWHAZ, ZFP82, ZNF423
Column: 10549_2023_7078_MOESM5_ESM.xls-Table_S10-Unnamed_8
Caption: Supplementary file 5 (XLS 138 KB)

Genes (105): ABCA13, ACAP2, ACOXL, ADARB1, ADGRB3, AHCYL2, AMBRA1, AMFR, ARHGAP35, ARSJ, ATF6, ATXN2, BCAR3, BCR, BNC2, CAPN11, CAPN2, CCDC191, CD99L2, CDKAL1, CHST2, COX4I2, CPQ, CUX1, DLG5, DPP9, EID2, ELAVL4, EP300, EPHA6, F11, FOXA3, FUBP1, GLI3, GPM6A, HDAC11, HDAC9, HS6ST2, HS6ST3, HUWE1, IL18, KCNIP3, KDELR1, KIF5C, KNDC1, LARP1, LGR6, LHFPL1, LIN9, LRP5, MAML2, MAN1C1, MAP3K1, MAPKBP1, METTL4, MGA, MID1, MMP15, MOV10L1, MTMR3, NEDD9, NETO2, NFE2L3, NLGN1, NLGN4X, NUP155, PACS1, PALS1, PIK3CA, PNPLA6, PPP1R12A, PPP4R3A, PSMB5, RABGEF1, RB1, RELB, RGSL1, RHBDF2, RIN3, SEC24C, SLC1A2, SLC22A2, SLC30A7, SLC30A9, SNAP29, SNRPN, SNTG2, SORCS1, STAG2, SUN1, TGFBR3, TIGIT, TMEM38B, TRAPPC9, TRERF1, TTC7A, UBE2R2, USP2, USP35, USP40, VARS2, VPS16, YWHAZ, ZFP82, ZNF423
Column: 10549_2023_7078_MOESM5_ESM.xls-Table_S10-Unnamed_9
Caption: Supplementary file 5 (XLS 138 KB)

Genes (6): BBX, CHST2, EID2B, LGR6, RBM4B, ZBED6
Column: 10549_2023_7078_MOESM5_ESM.xls-Table_S10-Unnamed_10
Caption: Supplementary file 5 (XLS 138 KB)

Genes (8): CHST2, DOT1L, DPP9, EID2, GPX8, PPP4R3A, SLC30A7, VARS2
Column: 10549_2023_7078_MOESM5_ESM.xls-Table_S10-Unnamed_11
Caption: Supplementary file 5 (XLS 138 KB)

Genes (38): AGFG2, ANKRD30A, ANO2, ATAD5, ATXN1, AXDND1, CACNA1C, CAPN13, CD9, CHCHD5, DAB1, DOCK4, FOXK2, FOXP2, FRAS1, GUCY2C, IL1RAPL2, IMMP2L, ITPR2, LRCH4, MTERF1, MYO1D, PDZD8, PEG10, PIK3C2G, PIK3C3, PON1, PSG3, RYR2, SAP25, SGCE, SLC12A9, SRC, ST8SIA4, TRIM56, TSPAN9, UQCC3, ZAN
Column: 10549_2023_7078_MOESM5_ESM.xls-Table_S11-Unnamed_8
Caption: Supplementary file 5 (XLS 138 KB)

Genes (32): AGFG2, ANKRD30A, ATAD5, ATXN1, AXDND1, BCLAF3, CACNA1C, CADM2, CD9, DAB1, DPP10, FAM107A, FOXK2, FOXP2, FRAS1, IL1RAPL2, ITPR2, KCNJ8, LRCH4, MYO1D, NR5A2, PDZD8, PIK3C2G, PPM1E, SLC26A5, SOX5, SRC, ST8SIA4, UBXN1, WDR44, ZAN, ZNF160
Column: 10549_2023_7078_MOESM5_ESM.xls-Table_S11-Unnamed_9
Caption: Supplementary file 5 (XLS 138 KB)

Genes (6): AGFG2, CACNA1C, SGCE, ST8SIA4, TRIM56, UQCC3
Column: 10549_2023_7078_MOESM5_ESM.xls-Table_S11-Unnamed_10
Caption: Supplementary file 5 (XLS 138 KB)

Paper: PMC10564816
